Paper: PMC8684774
Source: Rummagene, which extracts columns of genes from supplementary tables. Genes are given as human symbols even where the study used another organism, and not in the table's order.

Column: CTM2-11-e620-s006.xlsx-Mutation-SCLC-I-gene
Caption: Chr9 and Chr21, and SCLC‐C had more amplified genes on Chr14 (Figure 3E, Table **S2**)  TableS2  Click here for additional data file
Genes (21): RB1, MYO7A, RASGRF1, TMEM131, OR4M2, DENND1B, LRP1, RXFP1, LURAP1L, GRM5, ZP4, REG3G, OR8G1, MME, SLC8A2, DYNC1H1, ABCC12, LMBRD1, ABCB1, NEUROD1, CD163

Column: CTM2-11-e620-s006.xlsx-Mutation-SCLC-A-gene
Caption: Chr9 and Chr21, and SCLC‐C had more amplified genes on Chr14 (Figure 3E, Table **S2**)  TableS2  Click here for additional data file
Genes (33): UBE3C, SALL1, COL4A2, RIF1, TRPC3, ALK, EIF4G3, ZFAT, PHACTR3, FLNA, CYP4F22, NLGN4X, PLPPR4, KDR, PCDHB4, ALMS1, KIF26A, L1TD1, FAM135B, CASR, PCDHA13, GBA3, DDX53, DNAH8, KCNC2, ZNF729, ASPH, LYST, NFATC2, DNAH6, KCNH7, OBSCN, CMYA5

Column: CTM2-11-e620-s006.xlsx-Mutation-SCLC-N-gene
Caption: Chr9 and Chr21, and SCLC‐C had more amplified genes on Chr14 (Figure 3E, Table **S2**)  TableS2  Click here for additional data file
Genes (34): LRIT1, ZEB1, TRHDE, TDRD5, PLD1, SLC2A13, PCED1A, SHANK1, PI4KA, RYR3, CLCN5, KLHL4, SH3GLB2, ADAMTS12, XPNPEP2, POTEF, GABRG1, OR2G2, OR51I1, ROS1, UBE2NL, KCNG2, MYPN, RABGAP1L, ROBO4, SEMA3E, GRIA2, ANO3, ATP6V0A4, SLC35F1, OR10S1, MYO10, PODN, PCNX1

Column: CTM2-11-e620-s006.xlsx-Mutation-SCLC-C-gene
Caption: Chr9 and Chr21, and SCLC‐C had more amplified genes on Chr14 (Figure 3E, Table **S2**)  TableS2  Click here for additional data file
Genes (5): PTPN5, FAM135B, INPP4B, ALPK2, GADL1

Column: CTM2-11-e620-s006.xlsx-TS_genes_deletion-tumor_suppressor_gene
Caption: Chr9 and Chr21, and SCLC‐C had more amplified genes on Chr14 (Figure 3E, Table **S2**)  TableS2  Click here for additional data file
Genes (143): RCHY1, TWIST2, FBXO31, PFN1, FOXO4, PPARA, MZB1, NDN, RNH1, TCEAL7, KDM6A, CSNK1A1, FHIT, TPTE2, MT1G, GABARAP, GPX3, THBS1, PDGFRL, RBMX, FBXO25, SIRT3, CCNC, TP73, VIM, FOXP3, RAP1A, CEBPD, NFKB1, CADM2, BTK, RASSF1, ZFP36L2, BMF, ZMYND11, TNFRSF12A, FADD, PHOX2A, DUSP1, PANX2, SHISA3, BBC3, TREX2, TSSC4, GPC3, RASSF4, KLF5, UNC5A, TUSC1, SRPX, NPM1, ABCG2, ZNF185, GADD45B, TP53, RBBP7, TUSC2, SOCS1, WNT5A, BEX2, MSMB, HTRA3, LOX, AMER1, DUSP9, COPS2, PINX1, RARB, ARB2A, MNT, ZMYND10, CXXC4, SH3GLB1, CYB561D2, UIMC1, GADD45G, SPARCL1, DMD, MARCKS, CTNNBIP1, DND1, HINT1, GREM1, CITED2, USP12, SCGB3A1, RPL10, DKK1, CXCL12, ZDHHC2, MTAP, GAS1, RASL10A, CHD1, PRKAA2, EGR2, BCORL1, PDX1, PCDH8, TP53BP1, IFT88, PCDH17, DOK3, FOXC1, PDLIM4, IRF1, HPGD, SSBP2, DMBT1, CXCL14, FLNA, ARG1, ONECUT1, RB1, STUB1, DDX3X, PGRMC2, TRIM31, DUSP5, CCNDBP1, CDX2, RPS6KA6, CDKN2A, TNFRSF18, CEBPA, IGFBPL1, NPRL2, GADD45A, EDA2R, BHLHE41, PLCD1, STK10, PTEN, PTPN13, CAMK2N1, UNC5C, ING2, PHLDA2, MAPK10, HIC1, FOXO3, SFRP5, FAS

Column: CTM2-11-e620-s006.xlsx-CNV-SCLC-A-gene
Caption: Chr9 and Chr21, and SCLC‐C had more amplified genes on Chr14 (Figure 3E, Table **S2**)  TableS2  Click here for additional data file
Genes (82): CRP, RAB13, NIT1, ARHGEF2, CD34, GPHRA, DSTYK, C2CD4D, NDUFS5, SEMA4A, TMCC2, RIT1, DPM3, FMO3, RBBP5, SMCP, DAP3, FLAD1, SERPINC1, LCE2C, MEF2D, UBQLN4, MRPL24, PIK3C2B, SLC25A44, SPMIP3, SLC50A1, SPRR2B, POLR3C, ENSA, LCE1F, TMEM81, LMNA, TRAF5, OR10T2, NUAK2, OR6N2, PM20D1, TLR5, PPP1R15B, ANKRD35, CELF3, RIIAD1, LTAP1, OR10J5, SHC1, DCST2, TRIM46, CD160, LENEP, TTC24, EFNA3, HAPLN2, PI4KB, CSRP1, IQGAP3, SMG5, DCST1, TSACC, FDPS, TEX35, CGN, PYGO2, TDRD10, THEM4, MRPS14, MNDA, PIAS3, PMVK, EFNA4, NOS1AP, ADIPOR1, MEX3A, ISG20L2, SLC30A1, SH2D1B, NEK2, ECM1, PRCC, PBXIP1, ELK4, TPM3

Column: CTM2-11-e620-s006.xlsx-CNV-SCLC-N-gene
Caption: Chr9 and Chr21, and SCLC‐C had more amplified genes on Chr14 (Figure 3E, Table **S2**)  TableS2  Click here for additional data file
Genes (223): ZNF679, PTTG1IP, OR13C5, C21orf58, ZNF462, RNF144A, OR13C9, PRPS1L1, OR13F1, TLE4, CTSL, AMMECR1L, WIPF3, SMC5, TJP2, DAPK1, SEC61B, FKTN, BARX1, TBC1D2, TUBA3D, RIPK4, CYS1, NOD1, WDR4, C9orf57, CDC14B, TRPM6, TAL2, CCDC126, TMEM252, ATG4B, KRTAP24-1, RSPH1, GALNT12, TFF3, SLC25A18, TLE1, ALDH1A1, ALG2, CORO2A, NIPSNAP3B, USP25, GNA14, CDK5, SLX9, SLC44A1, C9orf153, COL27A1, ABCG1, CDK20, PCSK5, SPATA3, AKNA, KRTAP21-2, POFUT2, ATP6V1F, MERTK, CFAP95, MRPL19, UMODL1, MPLKIP, KRTAP20-3, URB1, CALN1, VWC2L, TFF1, DNAJB2, S100B, EVA1C, PTGR1, TMPRSS2, BACH1, IL6, INSIG2, CTSV, ZFP36L2, FOXB2, UBQLN1, GRIN3A, PDXK, OR13C2, WNK2, STX17, TSPAN33, MACC1, BICD2, TMEM245, DNM1, AP1S1, AGPAT3, CLDN8, CPA4, PCP4, AMZ1, SIM2, CEP78, PCBP3, SLC37A1, ZNF169, TRPM3, HEMGN, PFKL, RMI1, ATP6V0E2, CSTB, CCT7, NFIL3, CREBL2, CRCP, ANKS6, PTPN3, SPTLC1, ANP32B, CCDC136, PTPDC1, COL18A1, NANS, ITGB2, IL36A, TSTD2, KLF4, POM121L12, MANSC1, NOL8, SLC28A3, LRRC3, TMOD1, RIPPLY3, DNMT3L, UBASH3A, NTRK2, CLDN12, ADARB1, CENPP, OLIG2, ZBTB43, YBEY, NPDC1, GOLM1, TXNDC8, TRAPPC10, CKAP2L, RORB, CYP27C1, FAM220A, HUNK, C2CD2, NCF4, SPIN1, TRIM14, PTCH1, POLR1B, MUC12, FAM120A, KLF9, NUTM2G, ALDOB, MDH1, GPR19, HABP4, TGFBR1, TMEM38B, NIPSNAP3A, NEUROD6, TDRD7, GCNT1, ITSN1, ABCA1, RINT1, FTCD, FBXL18, KIF27, KCNE1, MALL, ICOSLG, SYK, OR13C3, SEC61G, SHC3, OR13D1, SUMO3, MRAP, PRLH, STYXL1, LRRC61, LBH, FRMD3, UBE2G2, SH2B2, ROR2, ZFP37, ACMSD, ZNF782, C1S, ZFAND5, SPATA31D4, IL36B, PGM5, B3GNT7, SPATC1L, NDUFA8, CAB39, S1PR3, SEMA4D, INVS, GNAQ, PITPNB, AMER3, POLR1F, OR13C8, ASB10, B3GALT5, SPATA31D1, MAFK, TMC1, SPATA31D3, PRUNE2, NR4A3, ZNF189, FGD3, RNF20, APBA1

Column: CTM2-11-e620-s006.xlsx-CNV-SCLC-C-gene
Caption: Chr9 and Chr21, and SCLC‐C had more amplified genes on Chr14 (Figure 3E, Table **S2**)  TableS2  Click here for additional data file
Genes (24): MTAP, LINGO2, GNE, CNTNAP3B, CEP63, IFT74, C9orf72, EDNRB, ELAVL2, FAM3B, KRTAP19-2, CLIC6, CAAP1, CDKN2A, MOB3B, TEK, TUSC1, ANAPC13, IZUMO3, HMGN1, CCIN, CLRN1, MRAP, RNPC3

Column: CTM2-11-e620-s005.xlsx-Sheet1-gene
Caption: the most significantly up‐regulated gene with high expression (Figures 4C and 1C and Table **S5**)  TableS5  Click here for additional data file
Genes (188): TRPM5, TFF3, PTPRN, EFNA4, GRP, CELF4, AZGP1, KCNK3, SCGN, CPLX2, HOXC6, BEX1, CADPS, SYT1, ZIC5, STMN2, SH3GL2, MOCOS, CALML5, CADM1, SYT13, C1QL1, SNAP25, PCBP3, MAP2, NRXN1, SCG2, AVIL, BMX, NKX2-1, TCERG1L, DSC2, MAP6, BAALC, NEUROD1, ASCL1, OLFM1, ATCAY, FOXA2, CALB2, INSM1, ISL1, PCSK1, NPPA, CHRNA3, TGIF2, DLX6, STK32C, GNAO1, PCSK1N, PNOC, LRFN5, ELAVL4, SPRR2A, SEZ6L2, KCNQ2, TMEM61, QPCT, KCNMB2, TOX, DPYSL4, NALF1, TACSTD2, NPTX2, NKX2-2, STK32A, SYT5, SYT4, DNAJC12, DDC, APLP1, RGS7, CA8, RGS13, UNC13A, CDKN2C, S100A8, POU2AF2, TAGLN3, CDK5R2, ZDHHC22, DNER, DNALI1, NPTX1, NGB, CELF3, CHGA, SLC35D3, SCG5, CHRDL1, MYC, CAMK2B, DGKB, CHRM4, DCX, B4GALNT1, TPH1, ZMAT4, PCSK2, PTPRN2, KYNU, DUSP26, L1CAM, TMEM150C, NSG2, BARX2, CAMK2N2, SOSTDC1, PHYHIPL, GABRB3, SHD, AMPH, GAD2, SEZ6L, TLCD3B, KRT5, ID4, KCNK17, ELAVL3, COXFA4L3, KIF5C, GNG8, CLDN11, CACNA2D1, RET, FOXI1, SST, COL22A1, EEF1A2, DLK1, IRAG2, SMPD3, CHGB, SPMIP6, TRIM9, ST8SIA5, RTN1, SYP, SCN3A, DLL3, ANXA1, HOXC4, CABP7, RUNDC3A, NR0B2, ANXA3, INA, COTL1, ACTL6B, GRM8, KCNH6, MRAP2, ABAT, SOX1, SCG3, CACNA1A, LYZ, MYB, ALDH1A1, SOX9, CPE, LCN15, HOXC10, ENTPD2, ADCYAP1, SEZ6, CRMP1, GFI1B, HOXB5, NRSN1, TMEM63C, FOXG1, UNC5A, ALKAL1, MAP1B, PDZD4, POU2F3, LHX2, PRAME, ASCL2, TMEM145, GRIK3, PKIB, VSNL1, KRT17, CEACAM5, ANKRD65, ZIC2
